Paper: PMC13522748
Gene lists read by software from the paper's tables and supplementary files (Rummagene). Names were converted to human gene symbols, whatever the organism studied; row order is not kept.

Column: Table2.docx-0-Table_S2_Comparison_of_inflammatory_indexes_between_the_two_groups
Genes (5): CRP, DCLK3, ELANE, IL6, NR3C2
